Source: Rummagene, which extracts columns of genes from supplementary tables. Genes are given as human symbols even where the study used another organism, and not in the table's order.

Genes (11): ADAR, ATP7A, DLAT, FDX1, GCH1, GPX4, LIPT1, NCOA4, NFS1, SLC31A1, SLC7A11
Column: 12943_2024_Article_2130.nxml-Table_4-Effector_reagent

Genes (5): ACSL4, CHAC1, FTH1, GPX4, SLC7A11
Column: 12943_2024_Article_2130.nxml-Table_6-Target

Paper: PMC11566504
